Gene lists read by software from the paper's tables and supplementary files (Rummagene). Names were converted to human gene symbols, whatever the organism studied; row order is not kept.

Genes (5): DIO2, C3, DIO3, C2, C4A
Column: materials-02-00883.nxml--Sample
Caption: designated as D1, D2, D3 and C1, C2, C3, C4, respectively. As shown in **Table 1**  The physicochemical properties of hydrophobically modified and unmodified dendrimersG5OHD1D2D3C1C2C3C4

Paper: PMC5445743
